Paper: PMC11623972
Gene lists read by software from the paper's tables and supplementary files (Rummagene). Names were converted to human gene symbols, whatever the organism studied; row order is not kept.

Column: aging-12-103990-s004.pdf-0-TEX30
Genes (25): F13A1, DNAH11, KLHL14, WNK2, LPAR6, SOCS1, ZNF704, CD68, ISG15, S100A6, PER1, TSGA10, PROB1, ADAM2, ULK4, GAP43, TFPI2, TCF7, KIF12, VWF, BACH2, ZFHX2, TNS2, PDZD2, RTN2
